Paper: PMC12026082
Source: Rummagene, which extracts columns of genes from supplementary tables. Genes are given as human symbols even where the study used another organism, and not in the table's order.

Column: IFCA_A_2484128_SM1099.xlsx-Sheet1-GENE_1
Genes (80): A2ML1 ABCC9 ACADVL ACTN2 AGL AKAP9 ALMS1 ALPK3 ANK2 ANKRD1 BAG3 CACNA1C CACNA1D CACNB2 CASQ2 CDH2 COL6A3 CPT2 DCTN1 DMD DNMT1 DSC2 DSG2 DSP DST ELAC2 ELP1 FHL1 FKRP FLNC GAA GATA4 HCN4 HEXA HSPB8 JPH2 JUP KCNA5 KCNE1 KCNE3 KCNH2 KCNQ1 LAMA4 LDB3 LITAF LMNA LZTR1 MAP2K1 MYBPC3 MYH6 MYH7 MYL2 MYL3 MYOM1 NEXN PCCB PKP2 PLEC POLG PPA2 PRDM12 RASA1 RBM20 RYR1 RYR2 SCN10A SCN2B SCN5A SLC12A6 SLC22A5 SOS1 TBX20 TNNC1 TNNI3 TNNT2 TRDN TRPM4 TTN TTR VCL

Column: IFCA_A_2484128_SM1099.xlsx-Sheet1-GENE_2
Genes (70): ACADVL AGL AIFM1 ALMS1 ALPK3 BAG3 CACNA1C CACNA1D CBL CDH2 DES DMD DNMT1 DOLK DSG2 DSP DYNC1H1 ELAC2 EYA4 FHL1 FKRP FLNC GAA GATA6 GATAD1 GLA GYS1 HCN4 JPH2 KCNE1 KCNH2 KCNQ1 LAMA4 LAMP2 LDB3 LZTR1 MORC2 MT-ATP6 MYBPC3 MYH6 MYH7 MYLK2 MYLK3 MYPN NF1 PCCB PDLIM3 PKP2 PLEKHG5 PRDM16 RASA1 RBM20 RYR2 SCN10A SCN5A SCN8A SDHA SGCD SLC52A3 SOS2 TBX5 TGFB3 TMEM43 TPM1 TRDN TRPM4 TTN TTR TXNRD2 VCL

Column: IFCA_A_2484128_SM1099.xlsx-Sheet1-GENE_3
Genes (42): ACTN2 AKAP9 ALMS1 ANK2 BAG3 CBL DSP FLNC GAA GLA GPD1L KCNE1 LDB3 LMNA MT-ND5 MYBPC3 MYH6 MYH7 NEBL NRAS PKP2 PLEC POLG PRDM16 RYR2 SCN10A SCN5A SCN9A SDHA SGCD SNTA1 SOS1 SOS2 TBX20 TMEM43 TMEM70 TNNI3K TPM1 TRIM2 TRPM4 TTN VCL

Column: IFCA_A_2484128_SM1099.xlsx-Sheet1-GENE_4
Genes (18): ANK2 BAG3 DMD GAA ILK KCNJ5 NEXN NKX2-5 PCCA PKP2 RASA1 RBM20 RYR2 SH3TC2 TMEM70 TRPM4 TTN VRK1

Column: IFCA_A_2484128_SM1099.xlsx-Sheet1-GENE_5
Genes (9): DMD GAA MYH7 RYR2 SOS1 TNNI3K TNNT2 TPM1 TTN
